Paper: PMC9348104
Gene lists read by software from the paper's tables and supplementary files (Rummagene). Names were converted to human gene symbols, whatever the organism studied; row order is not kept.

Column: EJI-52-1285-s001.xlsx-table_s2_cytometry_antibodies-Antigen
Caption: severe COVID‐19 patients (71 [IQR: 64–79], years) and peaked in the severe COVID‐19 group (**Supporting information Table S1**)  Supporting Information  Click here for additional data file
Genes (16): CCR2, CD14, CD163, CD19, CD274, CD40, CD80, CD86, FCGR1A, FUT4, NCAM1, PDCD1, PTPRC, SELL, SLC40A1, TFRC
